Paper: PMC6502345
Gene lists read by software from the paper's tables and supplementary files (Rummagene). Names were converted to human gene symbols, whatever the organism studied; row order is not kept.

Column: pone.0216050.s007.docx-0-ID
Caption: We extracted 189 genes that had relatively high expression across samples (Part A of **S3 Table**)  A: Conserved genes in samples across specimen storage times and SEER sites. B: KEGG Pathway of 189 Highly Expressed Genes.(DOCX)  Click here for additional data file
Genes (51): ADAMTS1, AGO2, AHNAK, AHNAK2, ALDOA, ANXA11, ANXA2, ATN1, ATP2B4, BCAM, C3, CALD1, CALR, CD47, COL18A1, COL1A1, COL1A2, COL5A1, COL6A1, CREBBP, CTSD, DDX17, DHCR24, DSP, DYNC1H1, EEF1A1, EEF1D, EEF1G, EGR1, EHBP1L1, EPPK1, FOS, FOSB, FOSL2, FUS, GNAS, HUWE1, LPP, LRP1, MCL1, MECOM, MEIS1, MLLT6, OGT, PNISR, RESF1, SMG1, WNK1, YBX1, ZFP36, ZFP36L1

Column: pone.0216050.s007.docx-0-ID_1
Genes (57): CLU, COL3A1, DDR1, EEF2, EIF4B, EIF4G1, EIF4G2, FLNB, FN1, FTL, GLUL, GOLGA8A, GOLGB1, GSN, HCFC1, HDAC7, HMGA1, HNRNPA1, HNRNPA2B1, HNRNPH1, HNRNPU, HSP90AA1, HSP90AB1, HSPG2, IGF2, IGFBP5, ILF3, INF2, ITGB4, ITGB8, KMT2C, KMT2D, KRT7, LAMA5, LENG8, LTBP3, LY6E, MACF1, MAT2A, MAVS, MUC16, MUC4, MYH9, NCOR2, NFIC, NKTR, NOTCH3, NPIPB5, NR4A1, NUMA1, PABPC1, RPL8, SACK1H, SCRIB, SON, VMP1, ZNF207

Column: pone.0216050.s007.docx-0-ID_2
Genes (60): OBSCN, PARP14, PAX8, PCBP2, PEG3, PLEC, PLXNB1, PLXNB2, PNN, PODXL, PRKDC, PRRC2A, PRRC2C, PTPRF, RACK1, RNF213, RPL10, RPL12, RPL13, RPL13A, RPL15, RPL18, RPL3, RPL31, RPL4, RPL41, RPL5, RPL7, RPL7A, RPL9, RPLP1, RPS11, RPS16, RPS18, RPS19, RPS3, RPS4X, RPS6, RPS8, RPS9, RPSA, RRBP1, SFPQ, SLC34A2, SPARC, SPINT2, SPTBN1, SRRM2, SYNE2, TBL1XR1, THBS1, TNRC18, TNS1, TNS3, TPM1, TPM4, TPT1, VEGFA, VIM, YWHAZ
